Paper: PMC2231382
Gene lists read by software from the paper's tables and supplementary files (Rummagene). Names were converted to human gene symbols, whatever the organism studied; row order is not kept.

Column: 1471-2199-8-109-S1.xls-Sheet1-Unnamed_9
Caption: duplicated genes and those that reside within singletons. Our dataset of TE exonizations contains **1**  Additional file 1Transposed elements exonizations within duplicated genes in the human genome. A list of transposed elements exonizations within duplicated genes and their genome coordinates  Click here for file
Genes (57): ACTG2 AHCYL1 AMY2A AMY2B ANAPC11 BANP CAMK1 CBFA2T2 CCDC74A CCDC74B CHRNA2 COX7B CSAG3 DHRS4 GBA1 GSTO1 IFI27L1 KANSL1 KLRC3 MORF4L1 MORF4L2 MYL10 NAT1 NCF1 NEK7 NIPSNAP3B NLRP2 PILRB PLAAT3 POLR2J2 PPP1CC RAP1A RHOA RRN3 SEC61A2 SNRPN SSX1 TBL1Y TMEM14C TUBB6 UBE2D4 UBE2V2 UGT3A2 YY1AP1 ZFX ZNF136 ZNF195 ZNF254 ZNF283 ZNF33B ZNF433 ZNF506 ZNF611 ZNF613 ZNF678 ZNF695 ZNF701

Column: 1471-2199-8-109-S1.xls-Sheet1-Unnamed_11
Genes (61): ACTG1 AMY1A ANAPC1 ANAPC11 CAMK1D CBFA2T3 CCDC74A CCDC74B CEP170 CHRNA3 COX7B2 DHRS4 FRG1 GBA1 GON4L GSTO2 IFI27L2 KANSL1 KLRC1 LGALS9 MORF4L1 MORF4L2 MYL11 NAT2 NCF1 NEK6 NIPSNAP3A NLRP7 NSUN5 OSTC PLAAT2 PMS2 POLR2J2 PPP1CA PPP2R2B RAP1B RHOC RPL7A RRN3 SEC61A1 SNRPB SSX3 TBL1X TMEM14B TUBB1 UBE2D3 UBE2V1 UGT3A1 ZFY ZNF138 ZNF33A ZNF415 ZNF420 ZNF43 ZNF471 ZNF479 ZNF615 ZNF625 ZNF701 ZNF709 ZNF85

Column: 1471-2199-8-109.nxml--Gene
Caption: duplicated genes and those that reside within singletons. Our dataset of TE exonizations contains **1**  Duplicated genes with multiple TE exonizationSNRPBNCF1GON4LNSUN5RAP1BPOLR2J2ZNF701ZNF137PMS2ZNF420ZNF479PVRIG
Genes (7): PILRB POLR2J2 RAP1A YY1AP1 ZNF283 ZNF611 ZNF678

Column: 1471-2199-8-109.nxml--Dup_gene
Genes (11): GON4L NCF1 NSUN5 PMS2 POLR2J2 PVRIG RAP1B SNRPB ZNF420 ZNF479 ZNF701
